Paper: PMC13807421
Gene lists read by software from the paper's tables and supplementary files (Rummagene). Names were converted to human gene symbols, whatever the organism studied; row order is not kept.

Column: v1.xml-Table_4-Particle_Type
Genes (5): C2, C3, C4A, CD4, SLC25A5
